Paper: PMC12548281 (part 3 of 3)
Gene lists read by software from the paper's tables and supplementary files (Rummagene). Names were converted to human gene symbols, whatever the organism studied; row order is not kept.

Column: 13059_2025_3829_MOESM2_ESM.xlsx-Table_S6a-Gene_symbol
Genes (73): ADK, AHNAK, AP2B1, APMAP, ASAP1, ATP6AP2, BMERB1, BMPR2, CASK, CCP110, CDIN1, CHLSN, CPPED1, DHX15, DHX37, DOCK4, EIF3K, ESD, FBXL17, FER, GALNT18, GMDS, GRK6, H2AZ2, HACD1, HECW1, HNRNPU, IFIH1, IRS1, KCNQ5, KDM4C, KHDC4, KLC1, KRT7, LRBA, LRP6, MAP3K20, ME3, METTL5, MGAT5, MICALL2, MSI2, NALF1, NBEA, NBPF1, NOM1, NPAS2, PARD3, PATZ1, PBX1, PCDH9, PDE3A, PHKB, PPHLN1, PPP1R12C, PREP, PRKAR1B, RIN2, SETD1B, SIPA1L1, SLC39A11, SYNJ2, SYT17, TAF1B, TERF2, THSD7A, UROS, VPS13B, WWOX, XXYLT1, ZC3HAV1, ZNRF3, ZRANB3

Column: 13059_2025_3829_MOESM2_ESM.xlsx-Table_S6b-Gene_symbol
Genes (192): ABCF1, ABL1, ACACA, ACSS1, ACTR10, ADIPOR2, AGAP3, AKAP13, ALDH4A1, ANAPC1, ANKLE2, ANKRD11, ANKS6, ANLN, ANO10, AP2A2, ARHGAP27, ARHGEF10, ARPC2, ASCC3, ASXL2, ATG16L1, ATIC, BAIAP2L1, BBS7, BCAS3, BCL7A, BCO1, BFAR, BICC1, BMPR2, BTBD7, CALCOCO2, CCND1, CCT4, CD99, CDC45, CDC7, CELSR1, CEP89, CERK, CHCHD3, CLNS1A, COBLL1, COPA, CORO1C, CPSF4, CPT1A, CRIM1, CRTC3, CTTN, CUL1, DARS2, DCDC2, DDX3X, DMXL1, DNAAF9, DNAJA3, DNER, DNMT1, DOP1B, EDF1, EEF2K, EIF3E, EIF3G, EIF3H, EIF4E2, EIF4G3, EPHX2, ERGIC1, ETS2, EZR, FADS2, FLNB, FNDC3B, FTSJ3, GATAD2A, GLIS3, GLYR1, GPHN, GSDME, GSK3B, HERC2, HM13, HNRNPD, HNRNPK, HNRNPU, HSPA14, IQGAP1, IQSEC1, KAT2A, LARP1, LRP1, LRRFIP2, LTBP1, MED13, METTL13, MID1, MPRIP, MR1, MTFMT, MTHFD1L, MTPAP, MTREX, MTRFR, MYBL2, MYO1E, NEDD4L, NFAT5, NOL7, NSD1, NSMAF, NUDCD3, NUDT1, OAS3, OPA1, PACS2, PATJ, PCDH9, PFKP, PGD, PHF20, PIK3CD, PKN2, PLCE1, POLH, PPP2R5C, PPT1, PRKAR1B, PSMC3, PSMD3, PTK2, PUF60, PUM3, PYGL, QRSL1, RAB3GAP1, RABL3, RMDN1, RNF220, RPAP2, RPAP3, RPGRIP1L, RRN3, RUVBL2, SERP1, SIPA1L3, SLC2A1, SLC38A10, SLC38A12, SLC7A11, SMAD2, SMG6, SNX5, SNX6, SPIRE2, SQSTM1, TBC1D1, TBC1D9B, TCF3, TERF2, TKT, TNRC18, TNS3, TPM4, TRIM5, TRIOBP, TROAP, TRUB1, TTC7A, TXNRD1, UBE2G1, UBE3C, UBE4B, UBXN7, UIMC1, UPF2, USP34, VANGL1, VPS53, VRK2, VWA8, WDR25, WDR4, ZBTB38, ZCCHC2, ZDHHC6, ZNF12, ZNF226, ZNF527, ZNF827, ZSWIM6

Column: 13059_2025_3829_MOESM2_ESM.xlsx-Table_S10-Detected_in_H358_or_A549_cells
Genes (281): ACOX3, ADGRL2, AFTPH, AKT2, AMBRA1, AMIGO2, ANAPC13, ANKRD11, AP2B1, APBB2, ARHGAP27, ARMCX3, ASNSD1, ATXN1, ATXN1L, BACH2, BCAR3, BCL6, BCL9, BDH1, BDH2, BFAR, BIRC2, BUD31, BZW1, C11orf24, CASP8AP2, CBX3, CBX5, CCND3, CENPL, CERS4, CFLAR, CGGBP1, CHAMP1, CHCHD7, CHD9, CHRM3, CLMB, CNOT4, COA4, CREB5, CSDE1, CTCF, CTIF, CYB561A3, CYRIB, DCAF16, DEMA1, DENND2B, DGLUCY, DHRS2, DHX34, DISP1, DMTN, DUSP14, DYNLL1, DZIP1, ECHDC1, EIF4G3, ENOX2, ENTPD5, EPB41, ERBIN, ERGIC2, ERV3-1, EVA1A, EYA4, FAM133A, FAM222B, FAM234A, FAM53B, FAM81A, FARP1, FASTKD2, FBXL3, FBXO34, FBXO46, FER, FGD3, FGF12, FHIT, FOCAD, FOXP1, FRMD6, FURIN, G2E3, GATAD2A, GEMIN8, GGACT, GNB1, GNG12, GNG2, GNPNAT1, GOLGA3, GPR160, GPRC5A, GSTCD, GTF2A2, H3-3B, HMBOX1, HMGB1, HMGXB3, HNRNPA1L2, HNRNPC, HPCAL1, HYLS1, IDH1, INPP4B, IRAK4, JADE1, KANK1, KANK2, KCNAB2, KCNJ14, L3MBTL3, LHFPL2, LMNA, LPP, LRRC8A, LRRC8D, LRRFIP2, MAGED1, MAP2, MAPDA, MAPKAP1, MAPT, MARCHF8, MATR3, MBNL2, MBTPS1, MCM8, MEF2C, METTL16, MGAT1, MIS12, MORF4L2, MRPS17, MRTFA, MX2, MYADM, MYEOV, MYL12A, NAP1L1, NBPF1, NCALD, NCK2, NCOA3, NCOA7, NDST2, NDUFB3, NFE2L1, NIPBL, NLRX1, NMI, NMRK1, NOAZFP, NOL3, NR1H4, NRIP1, NSD3, NUDT2, NUMB, ODC1, OTUD7B, OXR1, PCED1B, PCIF1, PCNX4, PDE4D, PHF20, PIGN, PIK3CD, PKNOX2, PLAG1, PLEKHA6, POGZ, POLR2K, PPARG, PPFIBP1, PPP6R2, PPP6R3, PRKAR1B, PRR11, PSEN1, PTPN14, PTPRA, R3HDM1, RAB30, RAI1, RALY, RB1CC1, RC3H2, RCCD1, RERE, RNF43, RNF6, RPH3AL, RPL29, RPL34, RPL6, RPSA2, S100A2, SACK1A, SAMD4B, SAR1B, SDCBP, SEC14L1, SETDB2, SF3B3, SFI1, SH2B3, SH3BP4, SH3D19, SKIL, SLC16A14, SLC20A2, SLC25A51, SLC39A10, SLFN13, SPDL1, SPRY1, SQSTM1, SRC, ST3GAL2, ST3GAL4, STAG1, STK40, SVIL, TAF12, TANK, TAOK3, TBL1X, TC2N, TDP1, TET2, TIAM1, TLN1, TMEM14C, TMEM267, TMEM50A, TMEM94, TNC, TOR1AIP2, TP53, TPX2, TRAF3, TRERF1, TRMT10A, UGDH, USP53, VRK2, VRK3, WIPF1, WIPF2, XPOT, ZBTB38, ZC3H11A, ZC3H18, ZC3H7B, ZCRB1, ZDHHC5, ZFAND5, ZFHX3, ZFX, ZHX2, ZHX3, ZNF146, ZNF254, ZNF283, ZNF331, ZNF384, ZNF528, ZNF578, ZNF600, ZNF605, ZNF639, ZNF714, ZNF83, ZRANB3, ZSCAN21

Column: 13059_2025_3829_MOESM2_ESM.xlsx-Table_S10-Unnamed_1
Genes (101): ANKRD11, ARHGAP27, ARMCX3, BACH2, BCAR3, BCL6, BDH1, C11orf24, CASP8AP2, CCND3, CENPL, CERS4, CFLAR, CLMB, CTIF, CYB561A3, DENND2B, DUSP14, EIF4G3, EPB41, ERV3-1, FAM133A, FAM222B, FAM53B, FAM81A, FBXO34, FGD3, FHIT, FOXP1, GATAD2A, GEMIN8, GNG2, GNPNAT1, GOLGA3, GPR160, H3-3B, HMGXB3, INPP4B, KANK1, KANK2, KCNAB2, KCNJ14, LHFPL2, LPP, LRRC8D, MAGED1, MAPT, MEF2C, MRTFA, MX2, MYADM, NCALD, NIPBL, NLRX1, NR1H4, NRIP1, OTUD7B, OXR1, PCED1B, PCNX4, PDE4D, PHF20, PKNOX2, PLEKHA6, POGZ, PPARG, PTPN14, PTPRA, RALY, RERE, RPH3AL, SACK1A, SAMD4B, SAR1B, SEC14L1, SFI1, SLC16A14, SLC39A10, SQSTM1, TC2N, TIAM1, TOR1AIP2, TP53, TRAF3, USP53, VRK2, VRK3, XPOT, ZBTB38, ZFAND5, ZFHX3, ZFX, ZHX2, ZHX3, ZNF331, ZNF384, ZNF578, ZNF639, ZNF83, ZRANB3, ZSCAN21

Column: 13059_2025_3829_MOESM2_ESM.xlsx-Table_S10-Cisplatin-upregulated
Genes (140): ACOX3, ADGRL2, AMBRA1, ANKRD11, APBB2, ARHGAP27, ATXN1, BCAR3, BCL6, BDH2, CBX3, CBX5, CCND3, CENPL, CERS4, CHAMP1, CHRM3, CLMB, CNOT4, COA4, CTCF, CTIF, CYRIB, DEMA1, DENND2B, DGLUCY, DHX34, DISP1, DYNLL1, EIF4G3, ENOX2, EPB41, ERV3-1, FAM53B, FARP1, FBXO34, FBXO46, FER, FGD3, FGF12, FHIT, FOCAD, FURIN, GATAD2A, GEMIN8, GGACT, GNG12, GNG2, GPRC5A, HMBOX1, HNRNPC, HPCAL1, HYLS1, INPP4B, IRAK4, KCNAB2, L3MBTL3, LHFPL2, LMNA, LPP, LRRC8A, LRRC8D, LRRFIP2, MAGED1, MARCHF8, MBNL2, MBTPS1, MEF2C, MRPS17, MRTFA, MYADM, MYEOV, NAP1L1, NBPF1, NCALD, NCK2, NCOA3, NDST2, NUMB, OTUD7B, OXR1, PCED1B, PDE4D, PHF20, PIGN, PIK3CD, PKNOX2, PLEKHA6, POGZ, PPARG, PPFIBP1, PPP6R2, PPP6R3, PRKAR1B, PTPN14, PTPRA, RAI1, RALY, RB1CC1, RERE, RPH3AL, RPL34, SDCBP, SEC14L1, SETDB2, SF3B3, SFI1, SH3BP4, SH3D19, SKIL, SLC16A14, SLC20A2, SQSTM1, SRC, ST3GAL2, ST3GAL4, STAG1, STK40, SVIL, TAOK3, TBL1X, TC2N, TIAM1, TMEM267, TMEM94, TNC, TRAF3, TRMT10A, UGDH, USP53, VRK3, WIPF2, ZBTB38, ZFHX3, ZFX, ZHX2, ZNF331, ZNF528, ZRANB3, ZSCAN21

Column: 13059_2025_3829_MOESM2_ESM.xlsx-Table_S10-Unnamed_4
Genes (58): ANKRD11, ARHGAP27, BCAR3, BCL6, CCND3, CENPL, CERS4, CLMB, CTIF, DENND2B, EIF4G3, EPB41, ERV3-1, FAM53B, FBXO34, FGD3, FHIT, GATAD2A, GEMIN8, GNG2, INPP4B, KCNAB2, LHFPL2, LPP, LRRC8D, MAGED1, MEF2C, MRTFA, MYADM, NCALD, OTUD7B, OXR1, PCED1B, PDE4D, PHF20, PKNOX2, PLEKHA6, POGZ, PPARG, PTPN14, PTPRA, RALY, RERE, RPH3AL, SEC14L1, SFI1, SLC16A14, TC2N, TIAM1, TRAF3, USP53, VRK3, ZFHX3, ZFX, ZHX2, ZNF331, ZRANB3, ZSCAN21

Column: 13059_2025_3829_MOESM2_ESM.xlsx-Table_S10-Detected_in_normal_tissues_or_cells
Genes (66): ANKRD11, ATXN1, BCAR3, BDH1, BIRC2, C11orf24, CBX3, CBX5, CFLAR, CHAMP1, CHCHD7, CHD9, COA4, CREB5, CSDE1, CYB561A3, CYRIB, DCAF16, DISP1, ECHDC1, EIF4G3, ERV3-1, EVA1A, FAM81A, FBXO34, FOCAD, FOXP1, LHFPL2, LRRFIP2, MATR3, MGAT1, MIS12, MYL12A, NBPF1, NCOA7, NDST2, NFE2L1, NMRK1, OXR1, PCIF1, PCNX4, PHF20, PPARG, PPP6R2, PRKAR1B, RAI1, RB1CC1, RPL29, RPL6, SEC14L1, SH3BP4, SH3D19, SLC20A2, SLC39A10, SQSTM1, STAG1, STK40, TANK, TLN1, TP53, TPX2, ZBTB38, ZDHHC5, ZNF331, ZNF528, ZNF83

Column: 13059_2025_3829_MOESM2_ESM.xlsx-Table_S10-Unnamed_7
Genes (21): BCAR3, BDH1, C11orf24, CFLAR, CYB561A3, ERV3-1, FAM81A, FBXO34, FOXP1, LHFPL2, OXR1, PCNX4, PHF20, PPARG, SEC14L1, SLC39A10, SQSTM1, TP53, ZBTB38, ZNF331, ZNF83

Column: 13059_2025_3829_MOESM2_ESM.xlsx-Table_S13b-qPCR_primers
Genes (18): ADAM17, ASCC3, ASXL1, EIF4G3, ERCC4, FANCD2, HOMEZ, INTS6, LEPR, LRRFIP2, MAP3K13, NBEAL1, PATZ1, PHF20, PRIM2, PRKAR1B, RNASEH1, SETX

Column: 13059_2025_3829_MOESM2_ESM.xlsx-Table_S14-Target
Genes (6): ERCC4, FANCD2, PHF20, PRIM2, PRKAR1B, SETX
